Source: Rummagene, which extracts columns of genes from supplementary tables. Genes are given as human symbols even where the study used another organism, and not in the table's order.

Genes (60): EPHX2 MAOA MMP1 ADRB1 GRM5 HCAR2 DPP4 HSD17B1 DRD4 GABRA2 PRKCD F2 TTR OPRM1 IGF1R PIK3CB MMP7 ADRB2 GAPDH MMP13 DRD1 KDM6B SERPINE1 HSPA8 ESR1 CYP3A4 EIF4A1 GSK3B SLC5A2 PIK3CA HSD11B1 ELANE SLC6A3 SLC6A4 PTPN1 DRD3 TERT OPRD1 ACE ADRB3 FTO PRKCA MAPK1 APP CACNA2D1 CYP1B1 DRD2 ADK CYP1A2 ERN1 F3 CA2 AKR1B10 SHBG HSPA5 EGFR MMP9 MIF TLR4 MMP2
Column: pone.0331303.s002.docx-0-Target

Genes (60): RPS6KB1 HDAC8 RELA HSP90AB1 CD38 HNF4A VCP AXL XBP1 CDC42 ALOX12 XDH NOX4 GLO1 IGFBP3 RXRA PRKCE CES1 TLR9 SLC13A5 DGAT2 CDK4 BCL2 APEX1 AHR MET CTNNB1 VEGFA AKR1A1 RPS6KA3 ACLY AKT1 TP53 CDK1 PLA2G1B CYP1A1 MAPK8 PTGS2 ALDH2 CTSB HSP90AA1 INSR CES2 ARG1 STAT3 MPO TNF ICAM1 PIK3CG PIK3CD PARP1 SCD HRAS YWHAG SIRT2 NFE2L2 PIN1 CAMKK2 RAF1 PPARG
Column: pone.0331303.s002.docx-0-Target_1

Genes (60): PDGFRB FDPS NAMPT ROCK1 FLT1 MAPK14 VDR GSTK1 CFD CNR1 GSR AR FABP5 SLC1A3 EPHA2 KCNMA1 CDK8 NPC1L1 GCK SELE CCR1 P2RX7 NOS2 MDM2 CFTR HSPA1A SIRT3 MTOR SIRT1 GPBAR1 CTSS CCND1 PPARD AGPAT2 LRRK2 PFKFB3 HTR2A FPR2 HDAC1 FDFT1 FABP2 NFKB1 FABP4 PPARA NR1H4 CCNC PSMB8 EPHX1 NQO1 AOC3 GRK2 CNR2 GSK3A MGAM FABP3 SERPINA6 TGM2 NR1I2 CHEK2 HMGCR
Column: pone.0331303.s002.docx-0-Target_2

Genes (49): GCGR PRKAB1 BMP4 ALB CASP3 MAPK9 TGFBR1 JUN NR1H3 PLAU NAT1 CHUK SHH HMOX1 VCAM1 CYP17A1 PRMT7 PDE4A BMPR1A DNMT1 THRB PRKDC HSP90B1 TSPO NOS3 CXCR3 FHIT PON1 EZH2 DGAT1 CASP7 GSTP1 FASN LIPE FAP ALPL NOS1 CHRM3 CETP PRMT3 HDAC9 KIF11 PABPC1 BRAF MAP3K8 BRD2 RGS4 PHLPP2 IDH1
Column: pone.0331303.s002.docx-0-Target_3

Paper: PMC12404375
